Source: Rummagene, which extracts columns of genes from supplementary tables. Genes are given as human symbols even where the study used another organism, and not in the table's order.

Genes (34): CCL20, CST5, ADA, CXCL9, OSM, TNFSF10, TNFRSF11B, CXCL5, CX3CL1, CD244, GDNF, SULT1A1, CCL25, CD40, TSLP, CXCL10, CCL28, CCL4, CXCL6, TNFSF11, TNFSF14, TNFSF12, CCL23, CD6, DNER, CDCP1, SLAMF1, CXCL11, CCL19, CXCL1, CCL11, CD5, KITLG, LTA
Column: 41398_2026_4397_MOESM3_ESM.xlsx-Table_S16-protein

Genes (31): SLAMF1, LTA, SULT1A1, CCL20, CXCL6, OSM, TNFSF12, TNFRSF9, CX3CL1, CXCL1, CCL11, CCL25, ADA, CD40, GDNF, CCL19, KITLG, CCL28, CDCP1, TNFRSF11B, CD6, CXCL11, CST5, CXCL10, TNFSF11, CD244, TSLP, CD5, DNER, CCL4, CCL23
Column: 41398_2026_4397_MOESM3_ESM.xlsx-Table_S17-protein

Paper: PMC13793266
